Paper: PMC11329783
Gene lists read by software from the paper's tables and supplementary files (Rummagene). Names were converted to human gene symbols, whatever the organism studied; row order is not kept.

Column: 42004_2024_Article_1263.nxml-Table_2-Phosphatase
Genes (9): PTPRC, PTPN9, PTPN1, PTEN, PTPN22, DUSP3, PTPN2, DUSP10, PTPN11
